Paper: PMC3156750
Gene lists read by software from the paper's tables and supplementary files (Rummagene). Names were converted to human gene symbols, whatever the organism studied; row order is not kept.

Column: 1476-511X-10-118.nxml--Gene
Caption: to at least one of the stable MetS features with P < 0.01 (table **2**)  SNP's associated (P < 0.01) with stable MetS features among subjects of the Doetinchem Cohort over 2 surveys (1993-1997; 1998-2002)LEPRINS-IGF2RAF1TCF7L2IL1BNR1H4IL6CETPAPOECREBBPSCCN1ALPLFADS1GCKRPTGS2
Genes (14): CREBBP, PTGS2, LEPR, LPL, TCF7L2, NR1H4, FADS1, IL6, APOE, CETP, GCKR, INS-IGF2, IL1B, RAF1
